Paper: PMC9647044 (part 1 of 2)
Source: Rummagene, which extracts columns of genes from supplementary tables. Genes are given as human symbols even where the study used another organism, and not in the table's order.

Column: mmc2.xlsx-phospho-Gene_Name
Caption: and Omary, 2014, we performed quantitative proteomic and phosphoproteomic profiling of sacsin KO cells (**Table S1**)  Table S1. Proteomic datasets from SACS KO SH-SY5Y and Sacs(−/−) cortical cultures
Genes (2354): HDAC5, TRA2B, ARFGEF1, CCNL2, LZTS1, CDK1, MYO9A, MAGI3, BORCS5, PHF14, IKBKG, RNASEH1, EIF4EBP1, DOT1L, STT3B, PRKAR1B, SEMA4B, STIP1, BCL7C, BRD1, LYST, ABI2, RALGAPA2, LYSMD2, WRNIP1, STX7, MTMR9, FUBP3, PHLDB1, OSBPL3, PACS2, SAMTOR, PALM3, CDS2, HOXD9, KDM4A, RAD23A, FAM110B, ZNF84, WNK3, YRDC, KPNA2, EIF4ENIF1, PCF11, RAD54L2, MAPK1, PHLDB3, PGAM1, ATP11C, SLX4, ARMCX3, DDX5, RAD18, PML, CAMSAP3, PFKFB2, OTUB1, CHAF1B, CHAF1A, ALDOC, EPC2, PPM1B, PLEKHA2, TP53BP2, RAB8A, GIGYF2, ARHGAP10, EHMT2, ASXL1, DMAP1, TANC1, RPS28, PRKAB2, RFX7, NPDC1, CGGBP1, DOCK6, CBY1, CDK16, PRRC2C, DTNB, AMPD2, EGLN1, SLC4A8, CNTLN, RPP30, ZYX, PCM1, ENO1, PDGFRB, TWF2, FAM171A2, DBNDD1, PPP2R5D, CYLD, RECQL5, FKBP15, RPL8, LARP4, DTL, SLC38A1, STARD13, MCRS1, HNRNPA2B1, THOC2, DIDO1, CIT, METTL22, HNRNPC, ZEB2, UBR4, SP3, RPRD1A, UBE2T, ARAF, KCTD15, PNN, RANBP3, PCNX3, SMC1A, TLK1, SLC35F6, CDK11A, ZC3H6, BRAF, CENPA, PAGR1, PTBP1, RAF1, RIMBP2, DYNC1H1, ZNF326, FBXW9, CDKN1C, C2CD5, HSPD1, MRTFB, ZNRF2, CLCC1, TJAP1, MSH6, ARHGEF12, ZNF696, INTS12, PRRC2A, SGIP1, CNOT2, RPGR, GAB1, AEBP2, MICALL1, RBSN, COPB2, FBXO28, BNC2, PDS5A, LIN37, ATF7, FOXK1, AFF4, AKAP11, SRSF3, SMC4, SMG9, DCLK1, CXCR4, DENND1A, FSD1, HNRNPAB, TMPO, PWP1, ENSA, MAPK6, ULK1, ZBTB34, CWC22, KIAA1671, YAF2, SFSWAP, DYNC1LI1, CHGA, MGRN1, RRBP1, CDK5, MAPRE3, GOLGA2, SALL2, ZNF609, VPS50, NCAM1, FUBP1, ZNF507, ZNF493, ABI1, PARG, ESS2, G3BP1, SMARCC1, TRIM46, C1orf21, TSSC4, TRAPPC12, CARS1, ZCCHC17, CTNNA2, BACH2, RIPK2, COPA, CEP97, JADE3, CERT1, NIBAN2, UNC13D, EIF2A, SORBS1, IWS1, MAP4, CAV1, DENND4C, YEATS2, EIF3B, GTF3C1, MTSS2, SLTM, LDHA, NOL12, ZNF622, ZNF136, PHF8, PLEKHG3, TPR, GMPR2, SENP6, SND1, TAOK1, ZC3HC1, RRAS2, TP53BP1, TBC1D5, CSNK1A1, DEPDC5, GPRASP2, ZNF768, KDM2B, PRKRA, PFDN4, AASDHPPT, PTPN21, WDR55, PCYT2, GSK3B, RADIL, RGL3, PRKAR2A, MCMBP, CYBRD1, ZNF358, GAP43, MYO9B, SLC23A2, CDK11B, RAI1, TERF2IP, AGTPBP1, MICALL2, DPF2, ILF3, VCPIP1, KMT2D, RAB11FIP5, ASPM, ALMS1, OTUD5, RIMS1, HP1BP3, TNNT2, DCP1A, KIDINS220, SPIRE1, CLK2, PPP1R12A, BRD10, WAPL, CTIF, PPME1, L1CAM, DIAPH3, HSP90AB1, MFAP1, ZNF692, NCBP3, HARS2, PHYHIPL, FOXK2, TIMM8A, PCYT1A, SCRIB, GTF2F2, FBH1, KDM1B, RAP1GAP2, DOCK7, CHTF18, PIKFYVE, NUCLEOLIN, RBM15B, TRPT1, SDE2, MAF1, WNK1, SUZ12, RPL34, PRP4K, BABAM1, CDC26, CIC, ANKRD17, MYBBP1A, RLF, AKT1S1, KIAA1549L, DENND4A, SNRNP27, PPP1R16A, ARHGAP36, NES, ASPSCR1, YTHDC1, WDR26, SRSF7, PPP1R11, MRPL1, CIRSR, PITPNM1, ADRM1, NAP1L1, ESYT1, PRR12, SLC4A1AP, PROX1, DDX20, PKN1, DCLK2, C17orf100, HNRNPUL2, DNAJC8, LATS1, BSN, PCBP2, AKAP17A, MBD1, CASK, PDLIM4, ARHGEF11, CEP68, COPRS, SIN3A, LRRFIP1, GRAMD1A, NPM1, VCL, SCARF2, PRKD2, RBL2, ATG4B, CDC23, DACH1, KLC1, RPS2, EPRS1, CLVS2, THUMPD1, BYSL, HUWE1, FRMD8, MAP3K7, PGM3, APIP, PDE4B, POLR3E, BRME1, DLGAP4, CTPS1, LIMK1, PRKAB1, PALM, CEP89, APEH, ATF2, EPS15, FNBP1L, ZFPM1, APBB1, IMPDH2, ZNF239, GEM, CC2D1A, TMC8, SHROOM3, KIF1A, ZC3H4, SURF6, TBX3, MVB12B, AMBRA1, KTN1, AAK1, SBNO1, HMGXB4, POLR2A, CD2AP, SMN1, SMAP2, EXOC1, RNF20, TOR1AIP1, ANKRD54, BMS1, CASC3, INO80, BRSK2, YTHDF2, SEC61B, ELF2, ZNF423, EIF4H, USP6NL, TWIST1, TCF12, ARHGEF6, PPP1R2, HJURP, TACC2, ZRANB2, RPL4, MDP1, SLC39A7, SLITRK6, GSE1, C5orf22, CALD1, KCTD1, FAM222A, PLEKHG4, CSTF2, HBP1, TBC1D9B, RNF31, GGA3, APC, MYSM1, DNTTIP2, DYRK2, FHOD1, SRSF6, CCDC25, DCTPP1, FLNA, ABLIM1, SMARCAD1, LUC7L2, AKT3, BORCS6, ZRSR2, SP1, EPB41L5, ADGRB3, PRKD3, ZNHIT6, IL17RD, DHX57, MEPCE, ACTR10, DDX52, TTN, UBTF, DNMBP, HNRNPA1, MFF, TSC22D3, EIF2AK1, ARHGAP32, PA2G4, ARL3, SH3BP1, SRCIN1, PGM2L1, MACROH2A1, KMT2A, CAMSAP2, TNRC18, EPB41L1, TLE1, NCAPD2, TLE3, ZNF704, VCF1, MYRF, DSN1, STMN1, MAP3K20, GTF2I, EFS, KLF16, SLK, VGF, PPP1R35, SRSF12, HNRNPA0, POLA2, SYNE1, EIF5, GPATCH8, PSMB5, ZC3H18, STIM2, TPD52L2, KIF23, STAT5B, NEK4, RPH3A, SSX2IP, BIN1, PRKAA1, LIMCH1, WDR70, NOLC1, SPEG, SYMPK, ENAH, HDGF, PCLO, CD2BP2, LRRC4B, BRIP1, TRMT112, CLINT1, BRAT1, NAA10, TSTD2, CHD4, SMTN, POLR3C, STOX2, KIF2A, STOML2, RBM3, TRIM28, SLC12A6, ZNF407, APTX, GPSM1, MDC1, ELOA, BAG6, ZFHX4, TTBK1, SEMA4C, FAM76B, DBN1, LIPE, NSFL1C, FNBP1, MYEF2, RSRC2, DPYSL5, NANS, SNRK, TMEM229A, MSANTD2, PDZD8, LRCH3, SRPK2, DOCK11, LRFN1, TBC1D15, UBE3A, SHB, RPL13, ASMTL, RCOR3, ZNF460, TMEM201, ANKRD34A, PI4KB, GPRIN1, RNF2, INPP5E, HDAC1, PRR11, CBLB, DEPDC1B, ZFP91, SRSF2, ZC3H14, ERCC5, REXO1, RBM14, RPS6, KAZN, DMTN, LPIN1, LIMD1, ARHGEF17, HECTD4, HERC2, NCOR2, SSR3, SQSTM1, USP38, DDX24, BCKDHA, LSM12, PLCG1, ARID1B, NRBP1, AVEN, CHEK1, SEC22B, JCAD, PPIA, SMCR8, POGZ, LMNB1, INPP5F, FAM13A, MTMR6, IRF2BP2, CXXC1, SCYL3, MTA2, UBE2E2, KHDRBS1, EI24, ATG9A, SLIRP, PJA2, NEBL, NOP14, TNRC6C, CCDC102A, PDE7B, STX12, BCR, LLGL1, ARNT, RALGAPA1, N4BP1, KIZ, FANCD2, PRKCA, RBBP8, OGA, TMEM51, PPP1R14B, PIK3C2A, ITSN2, ZEB1, ITPRID2, ICE1, KLC2, LASP1, WRAP53, GTF3C2, EP300, KLF3, SCAP, OCIAD1, PTBP3, REEP2, CLNS1A, KIAA1958, NDC1, AKAP9, CHML, NUMA1, BEND3, AP3D1, DLGAP5, DBR1, BCLAF3, GREB1, ANP32B, CCT6A, PSMD2, SSB, TBC1D10B, MAP3K11, INTS1, EPN1, SAMD1, RFX1, ETV6, BAIAP2, SDAD1, SGO1, RPL18A, REPS1, YTHDF1, ZNF219, HTT, ZFC3H1, CLIP1, MARK3, DHX36, EP400, SH3BP2, ATP2A2, ZCCHC8, DOCK5, FERMT2, RBMS3, PEX19, SMPD3, TRIM3, RAB11FIP1, ZNF639, LUZP1, NELFE, PCIF1, PATL1, DNM1, DISP2, EML3, KIF20A, PACS1, HECW2, BUB3, ANKLE2, CAMK1, HSPH1, TEX2, KIAA1191, RPL14, RTL1, DKC1, LYN, RGL2, SRC, HDGFL2, GMPS, PHACTR1, RBBP6, PTDSS2, PGRMC2, TOMM20, C11orf96, CYB561, TNS3, DHCR7, THYN1, UNC79, CSDE1, RBMX, DBNL, IGSF21, LSM14A, TRIM37, MAP6, ARHGAP21, PDCL, LEMD3, LMNA, ZSWIM8, SEC31A, BZW1, FOXN3, MAVS, PXN, PWWP2A, BACC1, PRKCI, AREL1, MELK, RFFL, SCAF1, LIG3, MICAL1, TEX28, MACF1, GTPBP1, WIPI2, MCRIP1, GAPDH, WDCP, ZKSCAN1, PEBP1, BICD1, UBE2E3, RELL1, C2CD2L, RET, KDM5C, PRR14L, AUTS2, ZC3H13, TCEAL4, EPS15L1, SGPP1, MYH10, NCAPH2, HDAC7, SNIP1, AKAP12, FBXW8, PGRMC1, FLVCR1, PPP4R2, NSMCE3, WDR37, TJP2, CDK12, NUCKS1, TOM1L1, ANKRD11, KRI1, THRAP3, TAF7, PPP1R9A, ATAT1, PTPN11, RPS6KA3, FAM163B, SCNM1, RCC2, MTMR3, CBX3, PLIN3, POLR2M, ZNF608, ITCH, PITPNB, RICTOR, PDHA1, SRSF10, POLD3, LRRC47, ZC3H11A, NSRP1, DCP1B, ARHGEF40, CAD, CTR9, BPTF, NAV2, CXADR, SRPRA, TRMT2A, KIF5B, ZMYM2, GPKOW, LZTS2, USP20, SPECC1L, CHD8, EFR3A, NUBP1, WDR7, TOP2B, RPS3, STK10, SRRM2, NUP93, ZBTB3, MED24, KCNQ2, DDX51, HEATR6, ZNF638, LRCH4, AHNAK2, U2AF2, FAM76A, PTPRU, TAOK2, TOP2A, LARP7, HNRNPK, CHLSN, KNOP1, GAB2, WDR43, GIGYF1, EPN2, GPHN, AGAP2, CLSPN, RAB13, FAM53B, CCDC9, ACAP2, RAD23B, CCT2, INO80C, NEK1, SARM1, CEP43, RSF1, RCOR1, ZNF777, RPL23A, WTAP, PUM2, KCTD2, DYNC1LI2, RC3H1, TOPORS, SRBD1, MAST3, PPFIA1, ASXL2, SOBP, KIF4A, HSPB1, VEZT, RIF1, FEZ1, NUMBL, NCOA3, PTK2, MED7, PLEKHM2, ANKIB1, GNL3L, PABIR1, DCAF15, FAM53A, SLC4A7, ASAP1, NF1, UCHL3, TESK2, RGS12, PDS5B, DONSON, VAMP4, HNRNPA3, CTNNA1, PDZRN3, BUB1, SHD, CHD7, CALM1, SEPTIN5, ADAR, CREBBP, ZNF652, SVIL, TAF12, NUP153, PTDSS1, KIF13A, MINK1, FANCE, ZMYM4, GAPVD1, ARL6IP4, ABRAXAS1, YJU2, DDX41, HELLS, ROCK1, ZNF282, MTX3, UCKL1, TFPT, ELL, AKAP13, SNX29, NMT1, MUS81, EXOSC5, MAP3K9, GNL1, ZNF428, ZFP36L2, CFL1, MATR3, PSEN1, NFATC4, CFAP410, PUM1, VPS13D, WDR77, GAREM1, NOL4, ZFHX3, SPIN1, RIMS3, CDK18, SMG7, CACNG4, RTF1, SLC7A5, ARID4A, ITPR1, GAK, CNNM3, TSNAX, PEA15, SH3BP5L, ADD3, MAST2, FEZ2, BCL2L13, WEE1, RALGPS2, FZD3, STAG2, MTMR10, POP1, GPS1, DLG4, SNAP91, CSTF2T, NCK1, SRP72, FMNL2, TBC1D14, RPRD1B, KHSRP, NKAP, NFATC2IP, RGPD4, KBTBD11, DENR, WAC, PRIMPOL, ZKSCAN8, TATDN2, SPEN, GAS2L3, RPTOR, LARP1B, SCAMP2, PCDHB3, RANBP1, FAM171B, DIS3L2, DAB2IP, EIF6, SYN2, DNMT1, MED26, APC2, PSMF1, MVP, SF3B3, FAM171A1, SRSF9, BAD, ARFGEF2, RBM5, BAG4, LEMD2, ZNF318, DPYSL3, CCNYL1, RBM12B, NUP98, FAM110A, HELB, TMEM108, MRTFA, U2SURP, CARHSP1, FTH1, ELAC2, BAZ1A, API5, MCF2L, PRPSAP2, SIK3, CDCA7L, BRD3, ARMC10, TRIM24, MARCKS, DPYSL2, STARD10, STRN3, CACNB1, WBP4, DDI2, MADD, WIPF3, PPHLN1, CCDC6, MRPS16, C1orf35, KLC4, MAP1A, RBM12, TIAM1, MAPK8IP3, ODF2, SYVN1, SETD2, WDR48, DNAJC6, MPHOSPH8, MYH9, ATG2B, SHC1, PPIG, USP5, TNIK, FGD1, KDM3A, MAP7D1, C19orf47, HMGCS1, CUL4B, EPB41, MAPK4, OSBPL11, EHBP1L1, SUCO, ZBTB37, ESCO2, CSNK1E, AKAP1, ADAM22, XRCC4, RBM25, SPRED2, WDR13, CEP170, ALDOA, UBXN7, RANBP10, GLCCI1, TERF2, PEG10, ZNF148, CDK9, CABLES1, PPP6R3, G3BP2, NR2F6, CCDC120, PHF10, FASN, NCOA7, INTS3, POM121C, CEP41, ANTXR1, KANSL3, ABCC1, JPT1, POLR1G, KIAA1143, LARP6, SRRM4, NECTIN1, FIP1L1, MPZL1, PPIP5K2, ZNF114, RPL28, DPH2, UBA1, HSPA12A, TMCC1, UBR5, CDC42BPB, MEA1, UBL7, MIOS, KMT2E, HNRNPU, TRIP10, DTD1, TRIM25, AFAP1, FAM234A, LIMA1, PUS1, BCL9, MTMR14, PHF3, CIZ1, SAFB, SIRT6, GATAD2A, MEF2D, NRDC, INSM2, NAGK, CLCN6, LTV1, BAZ2A, SNW1, NSD1, YWHAG, KCTD12, MKI67, NOL4L, TP53I11, CHAMP1, PLEKHF1, RBM39, ARHGAP17, TFE3, ATXN2, MTCL1, KAT6B, TASOR2, KIAA0319L, NUP133, PHC2, EBAG9, ZFHX2, PI4KA, HSF1, RPRD2, NOP58, PCNP, CCNK, UNG, AFF1, HDLBP, RIMS2, CHGB, TP53, TMEM100, TBKBP1, RAPGEF2, NHERF1, IQSEC1, PVR, PLEKHO1, MPP2, MEX3A, ZNF641, SRSF8, BCAS3, VIRMA, TRAFD1, TSC22D4, HECTD1, SRF, SART1, UBE4B, DCAF10, OTUD4, SLC35G2, MCM4, FTSJ1, GON4L, PPA2, SRSF11, MID1, PTPN13, BLOC1S3, SIPA1L2, PBX2, PYGO2, UTP18, PPP4R3A, WASHC2C, LMNB2, MTCL2, TRUB2, NCAPD3, COPS3, PDCD5, TNRC6A, CBFA2T2, CLTC, FARP2, CASKIN2, CNOT12, CPSF7, TACC3, ANO6, RPS6KA1, FRMD4A, RBM10, ATL1, CCP110, RPL23, ANKS1A, LUC7L, USP1, CNKSR2, SIPA1L1, STXBP1, ZNF106, INO80B, ASCL1, PAK1, SIPA1L3, MLLT10, GBF1, SMIM1, PLEKHA6, ZBTB21, WIPF2, STIM1, SCML2, SPRY4, PLPP3, NOP9, RBM33, PI4K2A, EEF2, TSC1, TRAM1, ZC3H8, HMG20A, DFFA, TIMELESS, NFIB, RBM8A, LRWD1, KLC3, SYNPO2, TSGA10, SHC3, TAF6, RBM4, DAP, NFIA, ANKZF1, ZNF862, YBX1, HERC1, SKIC2, DNAJC17, FUNDC2, ECT2, HARS1, PTPN1, SMC3, STK17A, AGAP1, CCAR2, TRA2A, KPNA3, XKR7, USP16, LEO1, SPICE1, DDX23, FBXO42, NAB1, APBB2, CIAPIN1, SSBP3, MSL3, RAMAC, PDE5A, SF3B2, ZMYM3, NCOA1, OSBP, UCK2, SATB1, HMBOX1, ZC2HC1A, KMT2B, CEP135, PNISR, WDR62, RNPC3, CLK3, PALLD, CCSER1, SIPA1, ESF1, HIRIP3, PARD6A, GIT1, FAM117A, HNRNPH1, CBLL1, MGA, TFIP11, YAP1, PPFIBP1, SH3BP4, ARRB1, YWHAQ, NPR3, NPAT, MYC, VIM, TSEN2, ABCC4, ZBTB48, ZBTB10, CCNL1, GPR137C, LRRFIP2, DDX21, GARRE1, KIF15, CHRM3, CDC42EP4, ZNF839, CDK5RAP2, NR2C2, PHRF1, PIANP, STK11IP, TRIO, ARHGAP1, ARHGAP35, SOX11, PALM2AKAP2, TMEM237, KIF13B, CLPX, SEC16A, LRFN4, FAM193A, BOLA1, PRPF38B, SLC8A2, CLMP, STK39, RELCH, NHSL2, SAMD4B, EIF2B4, XRN2, RRP1B, ASAP3, TICRR, ESYT2, CDK17, STX4, PARD3, TANC2, TTC9, NOP56, CDKN1B, SPTBN1, IQGAP3, DNAJB6, ATP2B1, HNRNPH2, SYNM, ZC3HAV1, ATRX, RPL22L1, CYGB, SEPTIN9, STRIP1, DUT, CSRP1, SPINDOC, CELSR3, NCAPH, HDAC4, ABL2, HCFC1, MPP3, RCC1, PPP1R10, BCL2L12, FOXO3, PSMA3, CSTF3, AP3B2, MIDEAS, MDM4, CARMIL2, NOVA1, DUS3L, BAHD1, FRMD6, SKA3, TRMT1, JMJD1C, EIF3G, MDN1, RAB2B, YJU2B, TMEM245, CRKL, SLC16A1, SPAG9, KANK2, HABP4, NCOA2, CCDC86, H1-5, ASH2L, SETMAR, CCM2, GTF2F1, STAT1, ACD, CENPF, DLG1, ARHGAP19, IFNAR2, FAM133B, BICD2, SSBP4, FLCN, KIF21A, XRCC1, DBH, SYNE2, OSBPL7, SH3PXD2B, MAP1B, MAGI1, HDAC6, PPFIA3, CCDC12, RABEP1, GPATCH4, UPF1, RUFY1, NUP88, RNF25, INTS10, PIMREG, REM2, PARN, DYNC1I2, RHBDD1, EIF5B, PDE3A, PDE8A, ZKSCAN2, EDC4, SELENON, FBRS, MEF2A, TJP1, CLASP1, EAF1, NFIC, RNF214, CBS, ZFP3, PLCB3, USP34, TBC1D10A, HNRNPD, SUPV3L1, KIF26A, MTCL3, MICAL3, GRIPAP1, SERBP1, LMO7, HEATR5B, DOCK4, NGRN, PKN2, USP36, CRACD, NUP107, FXR2, ZNF660, WDR47, UBE2O, GATAD2B, DST, RUSC2, NAA15, CDC37, MAP2, CNKSR3, CRYBG3, UBAP2L, KCNH2, TAF3, FNBP4, UBN2, REEP4, TAF1D, DHX9, HNRNPL, CDR2L, ERCC6L, SORBS2, PRAG1, GIT2, ACSS2, TOE1, RBM34, TRERF1, ARAP3, CTNND1, NAV1, HID1, CAP1, COIL, GINS2, ALS2, PRRX2, NIFK, DLG5, RTN4, ANKHD1, CEP131, UNK, ATP13A3, NYAP2, NONO, YY1AP1, RPL3, ATP13A1, MARF1, CHD1, ZNF516, MAP4K5, GTSE1, TMIGD2, TPI1, TONSL, SUGP2, RRM2, TREX2, RIOK1, ATP7A, NUFIP2, LMTK1, TBC1D17, SRRM5, RFC1, ZZEF1, BAZ1B, MAP3K19, MPDZ, RERE, SSH2, LMCD1, TSC2, VPS26A, DEF8, ARK2N, ILRUN, BRF1, CPSF3, RSL1D1, CRK, HACD3, RAI14, H1-10, INTS9, CAMSAP1, KSR1, USP8, CDC42EP3, OBI1, C9orf78, STAU2, PHOX2A, MLF2, NDRG3, FBRSL1, AHDC1, KDM3B, FLYWCH2, ZFAND3, SH3PXD2A, NRBP2, AKT1, ARL6IP6, SAMD4A, RBMXL1, RRP36, ATR, TFAP4, TBC1D31, UBAC1, ELAVL4, FCHO2, PPP1R18, RABGAP1, TTC28, TES, SAFB2, EML4, C1orf52, ZMYND8, PDCD4, RAPH1, RBMX2, EXOC4, CHMP7, DDX39A, SP2, HELZ, EEPD1, PELP1, TBX2, MCM6, RALGPS1, KLF13, PPP1R3D, PLCB4, ADAT1, MTA3, ANKRD26, AXIN1, BUD13, BUB1B, PHACTR4, FAM169A, SMARCA4, ATRIP, CTTNBP2NL, TP53RK, GFPT1, IGSF9, GPALPP1, WDHD1, RAPGEF6, PAXX, CRMP1, KNL1, RBM15, ZNF614, SRRM1, ALKBH5, AHCTF1, NSD2, PCDH1, CCDC85B, SH2B2, SAMHD1, RIPOR1, PLPPR4, RAD9A, ALG3, SOS1, VPS26B, APPL1, CACTIN, TMX1, ETV3, GSK3A, BRD9, FKBP5, TCEA1, TWF1, IRF2BPL, ZKSCAN4, ARGLU1, ABCF1, TERF1, PDXDC1, RNF14, ATXN7L3, CUL9, ULK3, BET1L, NOP2, NSUN2, JMY, MMP16, PFKP, GEMIN8, ZNF462, MAD1L1, RAP1GAP, DDX17, TLE4, AJUBA, ANK2, PRRT4, RTKN, ARHGEF10, NUP35, USP42, HAT1, SKP1, PANK2, UBE2J1, OTUD7B, OSTM1, STMN2, TXLNA, USP11, CLN3, SMC5, OTOP3, SENP3, ERC1, ISCU, TTC9B, HTATSF1, MCM2, RPA1, DDIAS, GORASP2, NEK9, LAMTOR1, JAM3, SH3GL1, SRGAP1, TRIOBP, NUF2, SMG6, SLX4IP, TCF20, EEF1D, CAMK4, PKMYT1, MSI1, RPS14, LIN54, DAXX, NEFM, AGFG1, PEAK1, BLVRA, EEF2K, CANX, MAML1, CHERP, RPP25, EFNB3, VASH1, CRTC3, SRP68, PODXL2, MARK1, TAB2, LDB1, ERBIN, UBE2M, CTNNB1, USP39, NCK2, HIVEP1, FAM53C, SF1, BRMS1, DLC1, EIF3A, USB1, ADGRL2, ARHGEF18, NUMB, CUX1, GGT7, LBR, BARD1, RIC1, ZDHHC5, OGFR, PLEC, CASP8AP2, RB1CC1, NPY2R, STK32C, UNC45A, FARP1, CCNT2, PURB, DROSHA, WDR59, BCL7B, SLC18A1, ZZZ3, PARP1, USP47, MTMR2, PLEKHG2, NAP1L4, ITGA4, IGF2BP3, CRAMP1, GDAP1, CLIP2, RETREG2, H2AX, VRK3, KIF1B, MPRIP, SRSF4, RAB11FIP2, ATF7IP, RING1, NEURL4, PEX1, GMIP, OBSL1, BAG3, TASOR, ARHGEF2, BIRC6, ARID1A, TAF1C, GPRIN3, MARCKSL1, SIRT2, SORBS3, ENTR1, TTC33, FGD6, YWHAZ, EXOSC4, CROCC, GNG12, BNIP3, ADD1, CCDC14, RAPGEF1, STUB1, PRRC2B, UIMC1, SH3KBP1, MVD, RBM27, MAPK8IP2, LARP4B, ARHGAP31, MRPS17, NAA30, TOMM70, CDC5L, TCOF1, SEPTIN7, NAB2, ARFGAP1, ZNF740, CRIP2, RANBP2, MTDH, ARFGAP2, RPS6KB1, DDX55, WDR44, DCP2, MAP4K4, DNMT3A, SAMD14, SSR1, SRRM3, SETX, DCTN1, DENND5B, PANK4, SMNDC1, NKTR, HNRNPM, NMD3, NCOR1, LSM11, SLC35F2, TMEM94, DDB2, BCLAF1, EYA3, MAP2K6, TPBG, SNRNP70, SSH3, EIF4B, NUP214, SETD5, PBRM1, WIZ, BCKDK, CDCA2, PSMD1, FMN2, RLIG1, INA, ARAP1, FOXJ3, ARVCF, ZDHHC20, PGM1, DENND4B, PTOV1, PAICS, RMI1, MSL1, VGLL4, PDAP1, SUPT6H, ARHGAP12, PRPF3, BRF2, KDM1A, USP24, TPX2, EFCAB7, KLHDC4, DDX42, NEDD4, KIAA0930, BOD1L1, CDC42BPG, RUNDC3A, BRD4, CHM, PACSIN3, PKP4, SLC9A1, PRR36, EIF3F, DACT3, NUP210, NDE1, MGMT, ORC2, SUDS3, JUNB, CLASRP, AFTPH, SMG1, HDAC2, SBF1, PHF23, SLC2A1, RBM20, TRAPPC10, HEXIM2, DHX16, LYSMD1, DYRK1A, CLASP2, MAP2K2, OSBPL1A, MAP3K1, SCAMP3, NUP160, ARHGAP5, TMX2, ZBTB44, GAL, MAP3K2, MCM3AP, PRDM11, BEGAIN, RSBN1, ADCY6, FLNC, RSRC1, PDZD2, SAC3D1, ATXN7L3B, PRPSAP1, PKM, BRSK1, NDRG1, TCF4, SEC62, RASAL2, BBLN, EHBP1, PTPN12, RPL29, EFHD2, PALB2, MIEF1, SZT2, MTA1, DCAF5, RALBP1, SH2D3C, PGK1, FXR1, NBEA, TBC1D25, TELO2, DNPH1, SYNPO, TBC1D23, DCHS1, SORT1, RETREG3, ZDHHC8, EXOC7, SCAF11, PPP1R9B, TCEAL2, ACIN1, IFT54, ARHGAP6, SPTAN1, MYCBP2, MAGED1, CDK13, EPHB4, PLPP6, NFX1, MIER1, RNF113A, EVL, METTL14, EME1, UTP20, ZNF532, ZFP14, KIF16B, MED1, DENND2B, DAPK1, RMDN2, ITGB1BP1, ADD2, DHX8, SPAG1, TNS1, AFDN, NCAPG, ZNF687, SRGAP3, PJA1, STX1A, WBP11, DDA1, CSNK2B, XPC, FHOD3, NIPBL, ZBED6, AAAS, BRD7, SRRT, MECP2, SP4, NCKAP5L, BRAP, EIF2AK3, GAS2L1, MBD3, WDR33, RIOK2, MEX3D, PARVA, FAM117B, PAK2, RPS3A, CCNY, TRANK1, FRYL, EXOC2, VPS4B, MAPK3, TBC1D16, RBM26, SEPTIN6, MARK2, DCX, AKTIP, FSCN1, CDCA5, SYNRG, TMEM119, ISL1, LUC7L3, ACTL6A, TRIP12, SPTBN2, SSRP1, ZSCAN18, LARP1, NUP188, TRIM2, MPLKIP, RANBP9, GATA2, UFD1, R3HDM1, PCBP1, RCHY1, ANLN, UBXN2B, SLC35D3, KIF26B, SZRD1, SLU7, SYAP1, APBA1, PPIL4, BACH1, NOC2L, TMEM179B, DNM1L, ZNF618, PAPOLG, SMARCC2, AMMECR1L, ANKRD12, EIF4G1, USP10, CAAP1, SLAIN2, PRKAR1A, MYLK, USP15, SYN1, MORC2, GTF3C4, NRCAM, PPM1G, ATXN2L, PSIP1, EGFR, DDX10, NCOA5, CPSF4, GTPBP4, RCOR2, MAP3K4, SCFD1, DMXL2, ERF, NOPCHAP1, ANAPC1, USP9X, OLFM3, IRF2BP1, AGAP3, IVNS1ABP, PLCL2, MACIR, MAP1S, EIF4EBP2, CCDC92, IGF2R, SGTA, RNPS1, MAML3, CTTN, ARID3A, GYS1, MPHOSPH9, APBA2, CACNB3, RFTN1, XPR1, SEPTIN10, STXBP5, RNF216, RUNX1T1, IRS2, CREB1, GRIP2, DDX1, PAK4, ZFYVE19, ARHGEF7, ZNF853, WDR20, SDC2, MAP3K3, EDC3, CCDC88A, DGCR8, EIF4G2, EZH2, STRN4, HNRNPF, TBC1D4, SON, CEP170B, PLEKHO2, CARMIL1, SF3B1, DDR2, RMDN3, ATN1, BCOR, HOOK3, SAP30BP, HSP90AA1, RBM23, PPAN, RALY, LIMD2, CLUH, SRSF1, CDK7, MCC, LIG1, CSNK1D, AHNAK, PNKP, WNK2, TBC1D1, NELFA, DVL3, PRCC, MYO18A, EIF4G3, CCDC137, MTFR1L, PACRGL, MCPH1, PPP2R5E, SIRT1, USP7, KAT7, MIA3, MEX3C, EMSY, DDX54, MAGED2, ZNF592, SNAP23, SNTA1, UBXN1, PITPNC1, RBM17, CTPS2, PLEKHG5, PTPN23, TANK, MMACHC, HMGA1, TAOK3, NDEL1, BRCA1, MCM3, ZNF316, TAX1BP1, CHFR, STX17, GTF3C3, MAPT, ACLY, CBARP, CPSF6, PRKAR2B, RB1, CHD3, HAUS6, WWP2, HOMEZ, MAST1, STARD3NL, TGS1, RBM6, ANKRD13D, NLGN3, NEDD1, TCF3, DTNA, PIAS1, SNTB2, FSD1L, NACAD, NDRG2, TOM1, NASP, NOS1, PABIR2
